Paper: PMC2531130
Source: Rummagene, which extracts columns of genes from supplementary tables. Genes are given as human symbols even where the study used another organism, and not in the table's order.

Column: 1755-8794-1-36-S2.xls-Hoja1-Unnamed_3
Caption: expression analysis was performed on a spectrum of 49 NBTs with varying DNA content (**2**)  Additional file 2Gene expression profiling of NBTs with different ploidy status. List of differentially expressed genes identified applying different multiple testing corrections. Differentially expressed genes are displayed according to tumour ploidy and chromosomal location. A. List of 6 differentially expressed genes [FDR P < 0,01]; B. List of 12 differentially expressed genes [SDP P < 0,1]; C. List of 51 differentially expressed genes [FDR P < 0,05];.D. List of 254 differentially expressed genes [FDR P < 0,1]  Click here for file
Genes (229): ABLIM3 ADCY1 ADGRA3 AHCY AIP ALDH3A2 AMPH APEX1 ARHGAP1 ARHGEF11 ATIC ATP5F1C ATP5ME ATP5MJ ATXN1 AURKA BAZ1A BLTP2 CALM2 CAMK2B CAMK2G CARM1 CBS CCNB1 CCNI CCT3 CD160 CDC42BPA CDK11A CDK11B CEBPZ CHAF1A CHD5 CITED1 CLCN6 CLSTN1 COL7A1 COX4I1 CRK CRLF3 CXCR3 CYTH1 DDC DDX39A DEXI DIMT1 DISC1 DKC1 DRC3 DST E2F3 EEF2 EIF3E EIF3M ENO1 EOLA1 EPN2 ERCC1 ERH EXD2 EZH1 FABP6 FADS1 FARSA FBL FKBP9 FLII FLOT2 FMR1 FNBP1 GABRB3 GARRE1 GCSH GDI2 GDPD5 GLS GMPS GNB1 GPS2 GRB10 GTF2A2 GZMB H2AC15 HINT1 HMGA1 HNRNPA1 HNRNPAB HOMER1 HOXD9 IARS1 IFRD1 IFT20 IL18R1 INPP1 IPO7 JAK1 KARS1 KCTD7 KIF5C LAMA4 LAPTM4B LDOC1 LGALS8 LSM7 MACF1 MAD2L1 MAP2K4 MAPK11 MAPK7 MED6 METAP1 MFN2 MPHOSPH6 MRPL3 MTHFD1 MTHFD2 MTSS1 MYCN NAP1L1 NCOA1 NDEL1 NDUFAB1 NHP2 NISCH NME1 NME4 NOAZFP NONO NPM1 NPM3 NTRK1 NUBP1 NUP93 PAFAH1B1 PAICS PDE2A PES1 PFDN4 PGGT1B PHC2 PIAS2 PLXNC1 PMP22 PNN POLR2A POLR2B POLR2I PPIE PPM1A PPRC1 PRDX2 PRDX4 PSMG1 PTP4A2 PTPRF PTTG2 RAB33A RAC1 RAD52 RAN RAP1GAP2 RBMX RER1 RERE RGS9 RNASEH2A RNF11 RPL24 RPL36A RPP40 RPS16 RPS28 RRP1B RSL1D1 RSRP1 RUBCN RUSC1 SCML2 SGSM2 SLC1A5 SLC25A3 SLC25A5 SLC35E2B SMG6 SNRPB SNRPF SPEG SPINT2 SPTAN1 SRP54 SRRM1 SSR4 STAT2 STAU2 STX12 SYNCRIP TBL1X TCF3 THRA TKT TMEM147 TMEM97 TNFAIP1 TNFRSF25 TNKS TNPO1 TOM1L2 TRAP1 TRIM28 TYMS UBE2S UBR4 UNG UPP1 UQCRFS1 USP22 USP33 UTP25 VAMP2 VBP1 VDAC2 VPS13D VRK1 ZBTB48 ZER1 ZNF22 ZNF799 ZNF84 ZZEF1

Column: 1755-8794-1-36-S1.xls-Hoja1-Unnamed_2
Caption: Quantification of transcript levels using Q-PCR was performed of **1**  Additional file 1Quantitative Real-time Polymerase Chain Reaction Analysis. List of genes analyzed to determine expression levels and DNA copy number of genes located on chromosomes 1 and 17  Click here for file
Genes (13): ARHGEF11 CDC42BPA CHD5 FLOT2 GNB1 MAP2K4 NME1 PAFAH1B1 POLR2A PTPRF RERE SGSM2 VAMP2
